Paper: PMC6431472
Source: Rummagene, which extracts columns of genes from supplementary tables. Genes are given as human symbols even where the study used another organism, and not in the table's order.

Column: 2735038.f7.xlsx-protein_list_of_seminal_plasma-Gene_name
Caption: Supplementary Data 2. Detailed information for all identified seminal plasma proteins (including basic proteomic identification results, quantification results, functional annotation, and dataset comparison for each protein)  Click here for additional data file
Genes (509): LRG1, CREG1, PGM1, DPP4, SUMF2, TEX101, LGALS3BP, UBA52, RAI14, PARK7, APCS, CAB39L, DHX30, TMPRSS2, CDH1, ZNF461, RAB3B, ARHGAP29, VPS37B, ORM1, EDDM3B, PTPRF, NUCB2, LAMB2, DNASE2, PSMC4, RHOC, ADGRG2, PRCP, PPIC, REG3G, SPINK2, ANXA7, BTD, CRISPLD2, CP, ADIRF, CLIC1, RAB3A, PSAP, CALR, IGFBP4, ANXA11, PSMB3, PNP, GNB2, TAGLN2, CCT6A, CDC42, GPX3, AGRN, AGR2, TXN, GALM, ZFYVE21, LIFR, SERPING1, COL6A2, SEMG2, IMPA1, LDHB, PEBP1, KIF5B, IGFBP5, LNPEP, CPNE8, VPS37C, MMP2, FUCA2, PSMB2, HPX, GP2, PIP, CAPZA1, TXNDC16, SDCBP, ANXA2, ZFYVE28, TSG101, PSMA4, ITCH, DNAJB9, SLC44A4, HSP90AA1, HSPA8, ACP3, APP, LMO2, CST3, PLS3, LDHA, VWA1, HINT3, HSPA4L, CCT2, GLG1, CHID1, CRISP3, TTR, ACRBP, MANBA, BLVRB, CHGB, ADH5, HSPA2, CANT1, TMBIM6, EIF5A, YWHAH, IGF2R, FBP2, CES5A, PRDX5, HSPA6, CPE, MUC5B, SERPINF2, HEBP2, MUC6, TF, CD59, ADAM10, BPIFB2, AOC1, TGFBR3, GLB1L, DNAJC3, C3, SMPD1, ASAH1, RAB3D, NCSTN, GGT1, CD81, PEBP4, LDHC, CST4, QSOX1, FOLH1, ALB, PRDX6, B2M, CTSD, VPS28, GALNS, CPZ, FN1, FH, CD9, IQGAP1, NUCB1, DPP7, KLK11, GLO1, ACTN1, LYPD3, CTSF, CTSL, EEF1G, CPM, PSMA5, PGAM1, IL6ST, ATRN, RAB7A, SPINT1, YWHAZ, RAB2A, SYT7, ELSPBP1, SMIM22, ADAMTS1, PSMC3, CAPN5, NPC2, FAM3C, MANSC1, PTPRS, EDDM3A, UAP1, CA2, TWSG1, CFL1, SLPI, PSCA, C4A, DDT, MYO6, SFN, MAN2A1, DDAH1, RUVBL1, AARS1, GLRA2, PROX2, PODXL2, CD177, XPNPEP1, PTN, COL12A1, CST1, SERPINA1, P4HB, SPON2, NME1-NME2, GGH, TPI1, FCGBP, CLN5, CA4, ACTG1, CMPK1, CCT5, AGT, CAND1, GSTP1, CRYM, ST6GAL1, FMOD, PATE1, CUTA, PDCD6IP, SELENOP, SPOCK1, CRISPLD1, FUCA1, SEMA3C, MSLN, NEU1, BSPH1, RNASE13, WARS1, SEMG1, DIS3, KLK2, NAP1L1, STARD10, HYOU1, PLPP1, SMOC2, B4GALT5, GLOD4, YWHAB, SERPINA4, STK32B, DBI, PSMA2, YWHAQ, CFI, LAMP2, UGDH, ITM2B, MME, ORM2, PKM, TSPAN8, NAMPT, CTSB, ANG, ACE, PTCD3, CLEC3B, CPQ, IGLL5, TIMP2, FUT5, RIDA, GM2A, PLOD1, HSP90AB1, RNASE4, SIAE, VCL, SOD3, GNS, MATN2, CPVL, RAB27A, LYZ, TGM4, PGD, PRDX1, CCDC126, PDCD6, LIPG, TUBA1C, CD14, SPACA3, NAXE, OR4P4, UBA1, GPC1, ACLY, IL33R, CAPS, APOH, ATP6V1A, CFB, ARSA, ALDH1A1, ENO1, ARF4, LEFTY2, SYTL1, RPLP1, PIGR, PFN1, USP5, GAPDH, LCP1, SERPINA5, APRT, SLC2A5, RAB27B, FAM3B, FSTL1, EPHX2, RAB1B, P3H4, STEAP2, PPP2R1A, LRTM3, THBS1, FBLN2, RAB21, MLPH, GDI2, DOCK9, GOLM1, AKR7A2, ACAT2, UCHL3, HSP90B1, BASP1, SERPINF1, PTGES3, RAB10, CBR1, MSI1, GLA, AKR1A1, PALS1, YWHAE, CNDP2, MAN2B1, SPR, NANS, PGK1, CTBS, GDF15, GLB1, LIPA, CD109, FBP1, CLSTN1, ANPEP, HPRT1, CTSH, CPAMD8, S100A11, EPDR1, SMS, FAH, IDH1, PPP1CB, FAM3D, RAB11A, RNASET2, PLAA, LCN1, MGAM, PRKAR2A, A2M, KLK3, EZR, SMPDL3A, RAB6B, CD38, PYGB, ERAP1, PDIA3, MYL6, MFAP4, SPOCK3, WNT7A, UGP2, RAP1B, SPINT3, SOD1, LCN2, LAMA5, PSMB1, PGLS, PRDX2, ECM1, LPL, PPP1R7, PLA2G2A, BAIAP2, TUBB4A, PSMA6, GSN, B4GALT1, CRISP1, PPIB, ACTG2, TSPAN6, ALOX15B, SORD, ALKBH8, ESD, HGD, ALDOA, APOD, UBE2V2, COL18A1, WFDC2, ANXA3, ANXA1, MSMB, CPD, ACR, PAEP, ZNF510, OS9, DNAJC5, SCPEP1, VCP, GOT1, EFEMP1, ANXA4, TMC5, ARHGEF12, CARTPT, GC, APLP2, CORO1B, CLU, ARF1, CYB561, AZGP1, SPARCL1, HSPA13, DSC2, NT5C2, APOA1, NIBAN1, PI15, RNASE1, GSS, LAMP1, PHGDH, GPI, CALM2, STEAP4, CRTAC1, DOP1B, TPP1, SIL1, EEF2, CAMP, NAGLU, PRSS8, ACO1, PTGDS, PLOD3, VPS25, HSPA5, OLFM4, RNH1, TXNDC17, HEXA, APEH, ALAD, PATE4, ANXA5, GNPTG, HSPB1, MVB12A, YWHAG, LGMN, TSPAN1, HSPA1B, CTSZ, HEXB, CACNA2D1, PLA1A, LTF, PSMD5, LAMC1, PSME1, UBXN6, TMBIM1, VTN, CAP1, GSTM3, F11R, MDH1, UBE2L5, TIMP1, PGC, REEP6, GNB1, CKB, LSAMP, MINPP1, FASN, GAA, PPIA

Column: 2735038.f7.xlsx-protein_list_of_seminal_plasma-Epididymal_PMID_25476145
Genes (132): APOA1, S100A11, MDH1, CCT5, CTSD, PRKAR2A, RHOC, CRISP1, PRDX6, HSPA5, CTSB, ITM2B, GOLM1, GALM, FMOD, GDI2, PSMA5, NPC2, GSN, PHGDH, GSTP1, PGAM1, COL6A2, LDHA, ANXA11, HSP90AA1, ACTN1, YWHAB, UBA52, RNASE4, HSP90AB1, SPINK2, EZR, GPC1, YWHAZ, HSPA8, TAGLN2, ALDOA, SERPING1, CKB, APOH, BLVRB, PRDX1, ADH5, EDDM3A, SORD, CNDP2, CLU, CCT2, LDHB, PEBP4, SUMF2, CAMP, CFL1, GSTM3, ACO1, GSS, ANXA5, HSP90B1, RAB3D, TPI1, HSPA6, HPX, LCP1, TTR, CALM2, FH, NT5C2, SOD1, WFDC2, PDIA3, FN1, AKR7A2, PPIA, PNP, PKM, RNASE13, CPZ, GC, EEF2, PRDX5, GAPDH, P4HB, CST3, CBR1, HEXB, KIF5B, PFN1, HSPA2, PPP1CB, CPE, AGR2, CAPS, ARSA, ANXA1, DBI, PGLS, LGALS3BP, ANXA4, TF, VCL, VCP, SERPINA1, ELSPBP1, NANS, RUVBL1, CA2, IDH1, PRDX2, GNB2, HSPB1, CDH1, PARK7, C3, ENO1, ORM1, PGK1, CST1, GLO1, PPIB, FAH, TIMP1, UGDH, PEBP1, APRT, ANXA2, CALR, APCS, ALDH1A1, DDAH1, AKR1A1, PSME1

Column: 2735038.f7.xlsx-protein_list_of_seminal_plasma-epididymosomes_PMID_18482993
Genes (57): CD9, HPRT1, YWHAZ, ALB, PARK7, IMPA1, GAPDH, ELSPBP1, GNB2, PRDX1, CA4, PNP, GSTP1, EDDM3B, ANXA11, GSTM3, PPIA, PKM, CD81, CAMP, HSP90AB1, APCS, ENO1, EZR, GGT1, CLU, LDHC, ALDH1A1, LCN2, PDCD6, GOT1, TSPAN1, PDIA3, PGK1, ANXA1, ANXA4, HSPA2, GDI2, MME, OLFM4, LDHA, RUVBL1, CRISP1, PRDX2, PRDX6, LTF, RAB7A, ACE, EDDM3A, TPI1, CDC42, GPI, LGALS3BP, ECM1, PEBP1, RAB2A, SDCBP

Column: 2735038.f7.xlsx-protein_list_of_seminal_plasma-prostatic_secretion_PMID_20559448
Genes (60): GC, OLFM4, LCP1, CD177, AGT, APOA1, PIP, A2M, RAB27A, LTF, CLU, PRDX1, AZGP1, PARK7, SEMG2, LGALS3BP, HPX, CST3, ACTG1, GGT1, PRDX5, ACE, GDF15, SERPINA5, PIGR, CD14, ENO1, MME, APOH, UBA52, RAB3D, STEAP4, ALB, HSP90B1, CP, TF, PSAP, CA2, KLK2, PKM, CKB, CBR1, HSPA8, CNDP2, SEMG1, ORM1, ANPEP, TIMP1, PFN1, MSMB, IDH1, FN1, TTR, ACP3, SERPINA1, GAPDH, DPP4, SDCBP, KLK3, DOP1B

Column: 2735038.f7.xlsx-protein_list_of_seminal_plasma-prostasomes_PMID_12746840
Genes (75): RAB27B, DBI, GAPDH, ANXA3, ANXA11, CALM2, RAB27A, ACP3, PGD, HSPB1, YWHAG, BASP1, DPP4, SFN, TMPRSS2, ALOX15B, PRDX6, HSPA6, PGK1, SMS, DOP1B, PGC, UBA52, PEBP1, HSP90AB1, PFN1, TPI1, PPIA, RAB2A, LPL, CDC42, ACLY, HSP90AA1, LCP1, FN1, PIP, ANXA2, ANPEP, MME, EZR, HSPA2, RAB3A, CLU, HSPA5, AKR1A1, SORD, YWHAB, ANXA5, IDH1, CKB, SLC2A5, UBA1, MDH1, FASN, AZGP1, HSPA8, ENO1, KLK3, PRDX2, RAB3B, LTF, PRDX5, RAB3D, ANXA1, YWHAZ, RAB6B, GGT1, GLO1, ESD, GSTP1, PKM, PRKAR2A, CD81, YWHAQ, CFL1

Column: 2735038.f7.xlsx-protein_list_of_seminal_plasma-seminal_vesicle_PMID_25613900
Genes (11): CPAMD8, SEMG2, ACTG2, PLA1A, VWA1, PATE4, LCN1, PIP, CRTAC1, SEMG1, SPINT3

Column: 2735038.f7.xlsx-protein_list_of_seminal_plasma-Sperm_Medium-depth_PMID_21136703
Genes (114): CCT6A, PRCP, ANXA5, LDHC, HSPA5, UCHL3, HSP90AA1, CTSF, HSPA4L, PPP1R7, ANXA2, PSMB1, LCP1, HSPA6, HINT3, YWHAG, YWHAZ, HSPA2, USP5, IQGAP1, RAB7A, PGK1, ACE, AKR7A2, PSMD5, PSMA5, PSMA2, VCL, UBA1, FH, CALM2, MME, CPVL, ACLY, HSP90B1, ACRBP, ANXA1, IMPA1, RAB2A, PSMA6, CLU, LDHA, PEBP4, GPI, CCT5, LDHB, SIL1, EEF2, CALR, SEMG2, GGH, P4HB, GOT1, ATP6V1A, CPD, CMPK1, PSMA4, CAB39L, ANPEP, VCP, GAPDH, NAMPT, CA4, GSTP1, AARS1, CBR1, YWHAB, HSPA8, ESD, YWHAQ, GSN, PEBP1, CAND1, TEX101, GSTM3, PDIA3, PDCD6IP, CA2, DPP7, CDC42, CCT2, PGLS, IDH1, SPACA3, PGD, PARK7, PSMC3, NCSTN, WARS1, SOD1, APCS, RNASE13, NME1-NME2, CAMP, PRDX6, NANS, PPIB, APRT, MYO6, ALDOA, GAA, GLB1L, PSMB2, APEH, HPRT1, RUVBL1, CFL1, CAP1, PKM, SEMG1, PPP1CB, ENO1, PRDX5, SLC2A5

Column: 2735038.f7.xlsx-protein_list_of_seminal_plasma-sperm_integrated_PMID_27546384
Genes (412): SPON2, SERPINF1, FUCA1, CD59, FH, EDDM3B, MAN2A1, ACE, RAB27B, SFN, LSAMP, EEF2, HSPA2, NANS, GC, NT5C2, ANPEP, HSPA8, TF, YWHAG, PGLS, PLAA, LIFR, NAXE, RAB21, EEF1G, PPP1R7, IGF2R, ALB, PPP1CB, DOCK9, UAP1, TMPRSS2, PNP, TEX101, STK32B, ERAP1, KIF5B, EDDM3A, PSMC3, TMBIM6, GARS1, TUBB4A, FASN, IQGAP1, WARS1, TPP1, SYTL1, GP2, CD38, LAMP2, YWHAQ, VPS37C, FN1, FBLN2, PTGDS, LAMB2, CPQ, PAEP, FSTL1, LPL, MAN2B1, LDHB, CORO1B, DNAJC3, PPP2R1A, IMPA1, XPNPEP1, FUT5, DBI, PSMA6, AARS1, SPOCK3, SMPD1, ORM2, TAGLN2, IGFBP4, EPHX2, AGRN, HSPA4L, HSPB1, CHID1, CAB39L, ENO1, CA4, ARSA, CPM, PTGES3, PTPRS, GPC1, GDF15, CALR, PRSS8, ORM1, ACLY, GGH, REEP6, ITCH, PATE4, GLOD4, TUBA1C, LRG1, PGK1, RAB2A, STARD10, PDCD6, MME, AGR2, KLK2, SLPI, CAP1, ANG, CP, PSMA5, PIGR, CPD, SCPEP1, B4GALT1, NUCB1, AOC1, GSTP1, SPOCK1, ATRN, ACO1, PGC, TXNDC16, NAGLU, SIAE, CES5A, VWA1, PRDX2, LDHA, AKR7A2, ACRBP, CPZ, ACTG1, YWHAZ, LIPG, LAMC1, APLP2, COL12A1, LDHC, UCHL3, VPS25, PI15, RUVBL1, UGDH, RAB7A, LYZ, SERPINA5, BASP1, LAMA5, HSP90AB1, SORD, DNAJC5, SUMF2, SERPINA1, PGAM1, PSME1, PLOD3, ANXA3, CMPK1, CTBS, GALNS, KLK3, GAA, UBXN6, COL18A1, NAMPT, VCP, PDCD6IP, GALM, GOLM1, LAMP1, NME1-NME2, FBP1, CAPS, CAND1, PSMA4, TSG101, SELENOP, RNASE4, CTSB, C3, CAPN5, HEBP2, GLB1, CPE, GM2A, PRDX5, TPI1, DPP4, EPDR1, SEMA3C, RAB3D, UBA1, GLA, PLA1A, CLN5, TGFBR3, ITM2B, PODXL2, USP5, GLB1L, PPIB, QSOX1, GLG1, ADH5, HGD, ALAD, IGLL5, CFL1, SLC2A5, HSP90AA1, MYO6, SPR, AGT, NCSTN, TXN, PLOD1, PALS1, RNASE1, CLEC3B, UBA52, UGP2, LCP1, FAH, CCDC126, MFAP4, ELSPBP1, GNB1, PSMB2, GOT1, HSPA13, MYL6, MLPH, ANXA2, CRYM, RNASET2, RNASE13, KLK11, DHX30, ANXA5, CBR1, BTD, SYT7, CLSTN1, CTSD, SMOC2, DOP1B, ANXA11, RPLP1, FOLH1, FAM3D, CARTPT, PARK7, TXNDC17, BSPH1, ACP3, IL6ST, APRT, ARF4, LNPEP, CPAMD8, CDC42, PIP, CTSL, OLFM4, DNAJB9, LGALS3BP, PSMB1, VCL, HPX, SPINT3, PGM1, RIDA, REG3G, TSPAN1, ACR, GSS, ANXA4, NAP1L1, COL6A2, TMC5, PRKAR2A, AZGP1, PPIC, HSPA6, CFI, APP, CNDP2, P4HB, CD177, HEXA, FUCA2, CRISP1, GSTT2B, PRCP, ECM1, NPC2, SERPINA4, CRTAC1, TSPAN6, CRISPLD1, APCS, MDH1, CCT2, LCN2, EIF5A, CLU, MINPP1, GSN, PPIA, RAB10, PTCD3, SEMG1, GAPDH, CDH1, CKB, PEBP1, CREG1, RAB11A, LIPA, PRDX1, ATP6V1A, APOA1, NIBAN1, SPACA3, STEAP4, APOD, ESD, RHOC, YWHAB, EZR, PFN1, ANXA1, ADAMTS1, CCT5, CCT6A, LGMN, PEBP4, GNB2, PATE1, HSPA5, LTF, PYGB, RAB1B, RAB27A, RAP1B, PKM, IDH1, VPS28, PLA2G2A, PSMD5, UBE2V2, CPVL, PSMA2, CD9, PLS3, GDI2, APEH, LEFTY2, CD109, HPRT1, AKR1A1, PGD, SEMG2, MSMB, ASAH1, ACTN1, S100A11, CTSF, CST3, CTSH, ACAT2, MSLN, PLPP1, GPI, CANT1, CAPZA1, YWHAH, PHGDH, PSAP, ALDH1A1, TTR, BLVRB, ALOX15B, SIL1, CALM2, CACNA2D1, ALDOA, RAB3B, HSP90B1, CTSZ, LRTM3, CA2, MMP2, GSTM3, SPINK2, TSPAN8, TIMP1, PDIA3, DPP7, HEXB, GNS, HINT3, GLO1, SPARCL1, PRDX6, SMS, SOD1, DSC2

Column: 2735038.f7.xlsx-protein_list_of_seminal_plasma-testis_PMID_23436708
Genes (348): FAM3C, GSTP1, AKR1A1, TXNDC16, DPP4, PPIA, FSTL1, EZR, NT5C2, GOLM1, LAMC1, PLOD1, CLEC3B, TAGLN2, SCPEP1, HEXA, YWHAZ, ANXA1, CP, PSMA2, IGF2R, VPS25, CPE, VPS28, GNB1, USP5, GNB2, NAMPT, FASN, GLA, RUVBL1, DNAJC5, ACRBP, PSMB1, BASP1, PARK7, RIDA, APCS, CNDP2, ATP6V1A, PPP1R7, UAP1, APRT, CTSZ, SERPINA1, MME, PSMA5, COL12A1, HSP90B1, RNASE1, STEAP4, HEBP2, SEMG2, B4GALT1, GLB1L, PEBP1, AARS1, BLVRB, ANXA7, GDI2, CACNA2D1, PLAA, LSAMP, PSMA4, PLS3, ANXA11, VWA1, CRYM, SERPING1, CD109, ESD, PRDX1, RHOC, AGRN, ITM2B, HSPA5, ACTN1, PRDX6, QSOX1, CTSL, LNPEP, ERAP1, VTN, LDHB, IDH1, OS9, ACAT2, STARD10, PRCP, XPNPEP1, PDCD6IP, NIBAN1, SIAE, GAA, PSMA6, MYO6, RAB11A, SMS, TF, SOD1, ADAM10, TIMP2, CORO1B, NUCB1, TGFBR3, IQGAP1, GALNS, TSPAN6, IMPA1, HSPA13, LCP1, GSN, CPM, ACO1, HSPA2, VPS37B, ALDOA, PTCD3, WARS1, FAH, ANXA2, ACTG1, GLO1, GPX3, FBP1, RAB27A, HSPA8, DNAJC3, SOD3, VPS37C, PRKAR2A, NAGLU, GC, TXN, CCT2, ALAD, YWHAQ, DNAJB9, SDCBP, CFI, BTD, HINT3, PYGB, FN1, TTR, YWHAG, UBXN6, PTGES3, KIF5B, SPARCL1, ANXA5, CD81, GLG1, PALS1, CREG1, EEF1G, CTSB, PFN1, SERPINF1, RAB21, RNASE4, PPP1CB, SERPINA4, LAMP1, CHID1, PNP, ACR, CAND1, COL6A2, RAI14, PPIB, NAP1L1, PSAP, PRDX5, SPACA3, PDIA3, SMOC2, PGLS, EIF5A, HPRT1, APP, LGMN, PODXL2, LDHA, SPR, UBA1, PHGDH, CD59, CTSF, SPINK2, CAPZA1, FUCA2, PTGDS, CST3, PGK1, MAN2A1, YWHAB, RPLP1, B4GALT5, ANG, GSS, SEMG1, APEH, ANXA4, CAB39L, HPX, UGDH, CPD, GLB1, ZFYVE28, CCT6A, AKR7A2, PGM1, REEP6, CCT5, CA2, CDC42, ASAH1, MINPP1, DBI, DHX30, GPC1, APOD, FBLN2, SERPINA5, GGH, APOH, CAP1, FUCA1, DPP7, PLOD3, LYZ, PSMC3, TUBB4A, PPP2R1A, S100A11, TMBIM1, LGALS3BP, ARSA, RAB1B, TMBIM6, GPI, MMP2, PSME1, GNS, CA4, TSG101, PKM, NPC2, C3, HSPA6, HSPA4L, EEF2, P4HB, GARS1, CALM2, MAN2B1, AZGP1, LAMP2, YWHAH, CRTAC1, ECM1, EFEMP1, RAB27B, RAB10, ORM1, IGLL5, TUBA1C, TPP1, HEXB, PDCD6, APLP2, GALM, VCP, ACE, SORD, PRDX2, NCSTN, UCHL3, GM2A, HSP90AA1, PPIC, CD9, FH, CBR1, BAIAP2, TPI1, NANS, PTPRF, ANPEP, CD14, ADH5, UBE2V2, PGD, TEX101, ENO1, DIS3, LAMA5, ARF4, ORM2, CPNE8, CCDC126, SLC2A5, MYL6, APOA1, RAB7A, CLU, P3H4, VCL, IL6ST, ITCH, HSP90AB1, UGP2, AGT, HSPB1, LRG1, MVB12A, MDH1, SMPD1, FMOD, NAXE, LAMB2, CTSD, TXNDC17, CALR, GAPDH, CTBS, MFAP4, PSMD5, GOT1, GDF15, CFL1, ATRN, CPVL, SPOCK1, ALDH1A1, GSTM3, CKB, RAB2A, NME1-NME2, PSMB2, LDHC, MATN2, CAPN5, RAP1B, SIL1, DOP1B, ARHGAP29

Column: 2735038.f7.xlsx-protein_list_of_seminal_plasma-label-free_seminal_plasma_PMID_19448646
Genes (295): CD177, FAH, TMBIM1, CDH1, GSTM3, ADAMTS1, PSMA2, GAA, CFI, GSTP1, SLPI, LIPG, CD109, SOD3, ACE, PDCD6, GP2, GALM, IQGAP1, CD81, LAMP2, PPIC, CPVL, PSMB2, PGC, RAP1B, TPP1, SERPINA5, CRISP1, ANXA11, APOH, ALDOA, ITM2B, NAMPT, RNASET2, NCSTN, CTSH, TIMP1, GLG1, BTD, RNASE1, ANXA7, LGALS3BP, CRTAC1, MME, PATE1, ALOX15B, CDC42, PRDX2, VCP, ADAM10, ELSPBP1, GGT1, LDHC, DPP7, AOC1, CTSF, TEX101, CANT1, VPS28, PTPRS, RAB7A, PRCP, OLFM4, MANBA, SYT7, COL18A1, CD38, CALR, TGFBR3, EEF2, LRG1, VPS37C, PHGDH, HPX, SOD1, DOP1B, CCT5, GC, LDHB, ACTN1, GGH, LCN2, CTSZ, CST3, FBP1, LGMN, DNASE2, CRISPLD1, HSP90B1, PNP, APOD, MFAP4, TMPRSS2, A2M, QSOX1, ST6GAL1, ALB, CD14, TSPAN1, CYB561, VTN, RAB2A, PGM1, BAIAP2, SMPDL3A, AKR1A1, B2M, PSAP, RAB27B, PYGB, PSMA5, RAB27A, TSPAN8, SPINT1, CCT2, CKB, LIFR, HPRT1, PRSS8, APEH, HSPA5, MAN2B1, PTGDS, PI15, PSMB1, PARK7, HSP90AA1, FN1, ENO1, PEBP1, NAGLU, EFEMP1, GNB2, TF, HEXA, FUCA2, SERPINF1, CAP1, SORD, PLPP1, LPL, SERPINA1, ACLY, AGRN, PLA1A, ADGRG2, IL6ST, ANXA5, GOT1, MSMB, PPP1R7, SYTL1, SERPINA4, CLSTN1, APCS, SLC2A5, CBR1, VWA1, MATN2, B4GALT1, CTBS, APRT, BPIFB2, ACO1, TSG101, ANPEP, FOLH1, CAMP, CTSL, HSPA8, FAM3B, TWSG1, BSPH1, SCPEP1, SMS, NT5C2, UBA1, DDAH1, LSAMP, MAN2A1, HGD, CPE, ECM1, CCN3, KLK2, CRISPLD2, CD9, PDIA3, PPIB, CAPZA1, HSPB1, IGF2R, PKM, TSPAN6, CP, GSS, LAMB2, GM2A, PIGR, MSLN, LYPD3, LAMA5, DNAJC3, GNPTG, PIP, CPZ, ATP6V1A, GPX3, YWHAZ, LAMC1, HEXB, GOLM1, CTSB, PRDX6, AZGP1, CFL1, SIAE, LIPA, KLK3, ANXA1, PSMA6, SEMG1, SERPING1, TIMP2, BASP1, ANXA3, LDHA, RAB21, CLU, CHID1, ORM1, SEMG2, ORM2, CPQ, NUCB1, ESD, CMPK1, KLK11, WFDC2, APP, ALDH1A1, GLA, CES5A, PRDX1, SMPD1, PLOD3, GPC1, SDCBP, GNS, IDH1, GSN, AGT, RAB3D, HSPA13, TXNDC16, SPINK2, COL12A1, COL6A2, WARS1, APOA1, ACP3, ASAH1, LCP1, FSTL1, FAM3D, CTSD, UGDH, SELENOP, TMBIM6, KIF5B, CD59, GPI, RAB3B, SIL1, APLP2, FASN, PEBP4, MMP2, DPP4, GAPDH, CAB39L, GALNS, ATRN, P4HB, ANXA2, GLO1, PGK1, MINPP1, ADH5, CPM, CNDP2, PDCD6IP, THBS1, CLEC3B

Column: 2735038.f7.xlsx-protein_list_of_seminal_plasma-in-depth_seminal_plasma_PMID_21142078
Genes (417): BASP1, CST3, CFL1, PTGDS, SLPI, PAEP, TSG101, VPS25, CHGB, ANG, MME, YWHAH, PLA1A, ESD, PPP1R7, GALNS, ASAH1, REG3G, ELSPBP1, KLK3, YWHAG, LYPD3, GPX3, ANXA2, CD177, LIFR, PPIC, TMBIM1, SIAE, GARS1, FUCA1, ORM1, PGD, SOD3, TUBB4A, PRDX5, SEMG2, LCP1, VCL, CRISPLD1, DNAJC5, P4HB, PHGDH, MLPH, NT5C2, HEBP2, LGMN, GLG1, CNDP2, TSPAN8, PRSS8, CA2, NIBAN1, GNS, MSMB, HSPB1, PKM, SYT7, GOLM1, ACRBP, PRDX6, STEAP2, LAMC1, HEXA, RAB21, UGP2, ANXA1, CTSL, ALDH1A1, PARK7, PLS3, YWHAQ, GALM, NANS, TSPAN6, TEX101, PI15, LAMP2, CBR1, SPINT3, TF, APP, PTPRF, PSMB2, TGFBR3, SPON2, TSPAN1, TXN, LEFTY2, SERPINA5, CRYM, AOC1, PDCD6, VCP, QSOX1, HSP90AB1, ALDOA, CCT5, LPL, GNB2, SPOCK1, CPM, MYO6, PRCP, MATN2, FSTL1, GSTP1, GDF15, YWHAB, PPP2R1A, ACLY, SORD, GSN, AGRN, RAB2A, CFI, CRISPLD2, SMPD1, CD38, LRG1, YWHAZ, SPARCL1, CPD, CALM2, ITM2B, SMS, CMPK1, SPR, RAB27A, APOA1, CAND1, KIF5B, LGALS3BP, LAMP1, ADH5, LCN1, GLA, CPQ, UCHL3, PIP, TMPRSS2, LAMB2, CKB, PLAA, PDCD6IP, CST4, KLK11, PSMC3, LCN2, MYL6, PIGR, SDCBP, PALS1, NUCB1, RIDA, SPOCK3, PLOD3, RAB3D, P3H4, CHID1, GSTM3, SLC2A5, PSMA6, DPP4, PSME1, CAPZA1, PLPP1, CD9, OLFM4, ORM2, ANPEP, PGLS, IQGAP1, VWA1, HSPA4L, ATRN, STEAP4, TXNDC16, PPP1CB, SMPDL3A, IGFBP5, RNASET2, LSAMP, CES5A, ACP3, SYTL1, IL6ST, RNASE1, SCPEP1, VPS28, DNAJC3, CORO1B, ACE, DPP7, BAIAP2, MANBA, RHOC, PLA2G2A, SELENOP, GM2A, EDDM3A, PFN1, ANXA4, HSPA5, CD81, LDHB, UAP1, FBP1, EFEMP1, IGF2R, SIL1, CCN3, GGH, CD14, RAB3A, GP2, FOLH1, ALB, IMPA1, GSS, CREG1, TIMP2, EDDM3B, VPS37C, TXNDC17, F11R, CLSTN1, GNB1, PATE1, SPINK2, PGC, HSP90AA1, PSMA2, TWSG1, PRDX2, UGDH, TIMP1, APLP2, S100A11, ACO1, UBA1, CAMP, CLU, SPINT1, PPIA, KLK2, DDAH1, FAM3B, CPZ, SMOC2, AGT, FUCA2, SOD1, NCSTN, SERPINA1, PTN, ADAMTS1, LNPEP, DBI, A2M, MSLN, FAH, PSCA, LDHA, HSPA8, RNASE13, GOT1, GC, RAP1B, CTSD, PSAP, ALAD, CDH1, AKR1A1, ALOX15B, FH, HPX, IDH1, PSMD5, SERPING1, B4GALT1, HGD, HSP90B1, ERAP1, CCT2, CYB561, COL18A1, ATP6V1A, TMC5, ECM1, NAGLU, MFAP4, APEH, BSPH1, PTPRS, PEBP4, PTGES3, COL12A1, SFN, GAA, ANXA11, GLB1L, EIF5A, ANXA7, ADAM10, TTR, BPIFB2, HSPA13, CPVL, HPRT1, CRISP1, CTSB, CRTAC1, LIPG, CP, FN1, MAN2B1, CD59, APOH, APCS, APOD, SERPINF1, EEF2, PRDX1, LAMA5, WFDC2, RAB10, AKR7A2, XPNPEP1, MMP2, AZGP1, GLO1, APRT, CPE, ANXA3, PNP, RUVBL1, GGT1, LIPA, TPI1, BTD, RAB27B, GNPTG, SERPINA4, PSMB1, RNASE4, OS9, VPS37B, LDHC, THBS1, ARF4, CANT1, CDC42, CPAMD8, CTSZ, SEMG1, FAM3D, ST6GAL1, ENO1, C3, PDIA3, NAP1L1, CTBS, RPLP1, PPIB, ACTN1, B2M, SPACA3, MVB12A, CAP1, IGFBP4, TAGLN2, LYZ, CST1, STARD10, PSMA5, DOP1B, CCT6A, FAM3C, PGK1, PSMA4, GPC1, COL6A2, IL33R, DNASE2, WARS1, MINPP1, CALR, CA4, USP5, CD109, HSPA2, DSC2, EPHX2, PYGB, RAB1B, CTSF, PGM1, DNAJB9, CAB39L, CTSH, RAB3B, RAB7A, NAMPT, UBXN6, AARS1, ANXA5, HEXB, ITCH, GAPDH, MUC5B, PEBP1, FASN, MAN2A1, VTN, GPI, ADGRG2

Column: 2735038.f7.xlsx-protein_list_of_seminal_plasma-integrated_seminal_plasma_PMID_23024119
Genes (457): PODXL2, VTN, MDH1, ORM1, CNDP2, ACRBP, CFI, ST6GAL1, IL6ST, CTSD, FUCA1, SORD, CA4, IDH1, AKR1A1, PPP1R7, PSAP, PTPRF, HSP90AA1, TGFBR3, YWHAB, GGH, APCS, FAH, SUMF2, CTSF, CD177, GPX3, FSTL1, ORM2, CAPZA1, PLA2G2A, RAB3B, ACP3, AOC1, PAEP, CORO1B, GC, RAB27B, OLFM4, MINPP1, LAMA5, LCP1, BPIFB2, YWHAG, IMPA1, APEH, CLU, NIBAN1, TXNDC16, CAMP, EZR, EEF2, PRDX6, GLA, LAMB2, GSTP1, SEMA3C, FMOD, SERPINA5, PGM1, XPNPEP1, RAP1B, LEFTY2, ATP6V1A, RNASE13, BTD, CRISPLD2, MFAP4, EDDM3B, PSMA2, GSTT2B, KLK11, CRISP1, PGD, PI15, CAB39L, PLOD1, SPOCK3, NAMPT, DPP7, MAN2A1, SYT7, MUC5B, CPE, SFN, CTSZ, PRDX1, CRISPLD1, RNASE1, BLVRB, COL6A2, HPX, RAB27A, DNASE2, CANT1, RNASET2, SYTL1, SPARCL1, GLO1, ANPEP, GLG1, CCT5, CPM, CPVL, TPI1, PGC, CTSB, HSPA5, PLS3, GPI, TUBA1C, PEBP1, TF, FN1, LTF, ANXA5, LAMC1, DNAJC3, APLP2, UBA52, GP2, FAM3B, PKM, PEBP4, DDAH1, CCT2, CTBS, CES5A, NAXE, ANXA4, MSMB, PLPP1, PGK1, CLN5, PSMA4, SEMG1, ERAP1, EEF1G, RUVBL1, PPIB, CPAMD8, CTSL, CREG1, GSTM3, PTGES3, AGR2, CPQ, FBP1, CRISP3, PDIA3, HPRT1, PGAM1, CTSH, HEXA, MLPH, MAN2B1, PLAA, TEX101, APOH, FASN, ACLY, CA2, ASAH1, VCL, HSPB1, PHGDH, PIGR, PTN, QSOX1, VPS37B, TSPAN8, NAP1L1, CD81, P4HB, VPS37C, MYL6, UGDH, GLOD4, CFL1, UGP2, EFEMP1, HEXB, CALR, HSPA6, RAB3D, CAP1, ACO1, NT5C2, LIPG, CYB561, S100A11, TSPAN6, APOA1, SMS, GALM, SMPD1, VWA1, SERPINA1, CAPS, ANXA1, LPL, SERPINA4, LAMP2, CLEC3B, AZGP1, DNAJC5, LCN1, RPLP1, FAM3C, AARS1, ESD, LGALS3BP, LDHA, DPP4, DNAJB9, OS9, PTPRS, PALS1, HGD, ACTN1, UBXN6, RAB6B, ECM1, GOLM1, TMPRSS2, LYZ, CAPN5, TAGLN2, NANS, PSME1, MVB12A, GLB1L, RAB21, GPC1, LGMN, GOT1, CCDC126, PPIC, COL12A1, PRDX5, ADGRG2, PPIA, CKB, UBE2V2, PPP1CB, THBS1, CPZ, SPINT1, IGF2R, PSMB1, SPR, SCPEP1, BSPH1, SOD3, HEBP2, CD9, ADAM10, ENO1, ALDH1A1, TSPAN1, PIP, NPC2, PSMD5, MME, CACNA2D1, HSP90AB1, FBLN2, REG3G, SELENOP, GNPTG, PSMB2, CCN3, GSS, EPDR1, LSAMP, PATE4, HSPA13, TMBIM1, CD109, SPACA3, CCT6A, TIMP1, MATN2, PSMC3, CAND1, MYO6, STEAP2, CRTAC1, YWHAH, RAB7A, APP, PRSS8, ADH5, ELSPBP1, ALOX15B, ALB, CST1, NCSTN, CDC42, SPOCK1, ITCH, TWSG1, ACTG1, IQGAP1, ARSA, GAA, SPON2, VCP, EDDM3A, AGT, RAB10, CFB, LDHB, CLSTN1, IL33R, DOP1B, KLK2, GGT1, SIAE, RNASE4, GNB1, ANG, IGFBP5, SEMG2, FOLH1, B4GALT1, ACAT2, ATRN, DBI, VPS28, MANBA, PPP2R1A, PLA1A, TSG101, SDCBP, F11R, CALM2, GAPDH, ANXA3, EIF5A, GSN, MMP2, FAM3D, TTR, ALDOA, GDI2, PSCA, USP5, LRG1, UAP1, TXNDC17, PTGDS, CDH1, RAB2A, GNB2, SPINK2, RAB3A, P3H4, PSMA6, RHOC, CST3, CBR1, WFDC2, MSLN, CD38, GDF15, PARK7, YWHAZ, HSPA2, COL18A1, TXN, PRDX2, VPS25, PLOD3, ADAMTS1, PRCP, KIF5B, PSMA5, CD59, PGLS, IGFBP4, ITM2B, SMPDL3A, AKR7A2, EPHX2, BASP1, TIMP2, BAIAP2, PRKAR2A, PDCD6IP, APRT, UBA1, SLPI, TPP1, KLK3, FUCA2, TMC5, FBP2, CP, LNPEP, SERPINF1, CRYM, CD14, PDCD6, SOD1, DSC2, STARD10, RIDA, LDHC, TUBB4A, ALAD, CHID1, RAB1B, STEAP4, PFN1, GM2A, UCHL3, LAMP1, PYGB, LCN2, PNP, ANXA2, SERPING1, HSPA8, WARS1, GLB1, ANXA11, SLC2A5, CPD, NAGLU, A2M, HSP90B1, PATE1, SIL1, C3, CMPK1, APOD, GALNS, CST4, SMOC2, ACE, LIFR, ANXA7, AGRN, SPINT3, NUCB1, CHGB, GNS, GARS1, REEP6, YWHAQ, FH, HSPA4L, ARF4, LIPA, LYPD3

Column: 2735038.f7.xlsx-protein_list_of_seminal_plasma-Housekeeping_genes_PMID_23810203
Genes (128): APEH, VCP, VPS28, YWHAE, OS9, USP5, ALAD, GALNS, ERAP1, ADH5, PRDX6, PSMA2, RAB7A, GNB2, AKR1A1, UBXN6, DHX30, HYOU1, GNPTG, DNASE2, NAMPT, HSPA8, GARS1, UBA1, RUVBL1, HSPA5, PSME1, SDCBP, IL6ST, EIF5A, TPI1, UCHL3, PTCD3, PSMA4, CHID1, VPS25, UGP2, CANT1, GLO1, TMBIM6, PSMA6, PSMB1, XPNPEP1, PPP1R7, GPI, CUTA, TSG101, PSMD5, CCT6A, LDHA, RNH1, PTGES3, PLAA, SOD1, DNAJC3, DPP7, PLOD1, AARS1, ITCH, NPC2, SIL1, CALR, LAMP2, PFN1, PLOD3, CST3, NUCB1, LAMP1, PSMB2, ATRN, GNS, TMBIM1, DIS3, GLG1, NCSTN, GSS, GDI2, PSMC3, TUBA1C, ITM2B, PSMA5, PRDX5, YWHAB, NEU1, DNAJC5, RAB11A, RAB10, FH, UBE2V2, ACLY, PRDX1, BTD, UBA52, PEBP1, NAXE, EEF2, CPD, RAB1B, GNB1, PARK7, CREG1, PRDX2, PGLS, PGK1, GAA, CD81, CDC42, CCT5, CTSD, RAB2A, TXNDC17, PPP2R1A, CMPK1, NME1-NME2, B4GALT5, RAB21, QSOX1, PDCD6IP, DNAJB9, ESD, SMPD1, UAP1, HEXA, PDCD6, AKR7A2, NANS, ANXA7, PSMC4

Column: 2735038.f7.xlsx-protein_list_of_seminal_plasma-epididymal_secretory_sperm-located_proteins_PMID_20736409
Genes (46): PPP1CB, SERPINA1, PPIA, PRDX2, CTSD, HSPA8, HSP90AA1, COL6A2, ALDH1A1, UGDH, CTSB, C3, ADH5, DBI, GALM, CLU, PFN1, GSS, GDI2, ORM1, APOH, ALDOA, PRKAR2A, ELSPBP1, APCS, PRDX6, PSME1, ANXA2, CALR, PDIA3, HSP90B1, CCT2, PNP, LDHA, SORD, AKR1A1, TF, PARK7, AKR7A2, PGK1, ANXA1, GAPDH, EDDM3A, RNASE13, HEXB, GPC1

Column: 2735038.f7.xlsx-protein_list_of_seminal_plasma-FDA_biomarkers_PMID_19884488
Genes (30): CKB, ORM2, ACE, TF, A2M, SERPINA1, FN1, BTD, ALDOA, LYZ, LDHA, CP, HPX, SERPING1, ALB, APOA1, WFDC2, ORM1, ACP3, CST3, MSLN, GOT1, SORD, TTR, CFB, GPI, C3, GGT1, KLK3, LDHB

Column: 2735038.f7.xlsx-protein_list_of_seminal_plasma-Ensembl_Gene_ID
Genes (490): CD177, GLO1, YWHAQ, LGMN, DNAJC3, TGFBR3, PEBP1, KLK2, DBI, CST3, OR4P4, TSPAN8, MDH1, XPNPEP1, CYB561, CALM2, PLOD3, SYTL1, PDIA3, FUT5, ZFYVE21, HEBP2, CCN3, ANXA3, SPOCK3, CFB, BAIAP2, LDHC, VWA1, HEXA, ALDOA, NANS, FN1, KIF5B, GSS, OLFM4, PTPRS, LGALS3BP, TMBIM1, VPS37B, DPP4, LCP1, BASP1, DDAH1, HSPA6, SOD3, SORD, PSMA4, FOLH1, UGDH, PGM1, RIDA, GLB1, SPINK2, FMOD, GSTP1, THBS1, SYT7, UAP1, ACTG2, CHGB, AKR7A2, PGLS, SMPD1, KLK11, CAND1, RAB6B, CLU, RAB21, SIAE, STK32B, CLEC3B, CD81, WNT7A, AARS1, ADAM10, F11R, IQGAP1, UBE2V2, YWHAG, GLOD4, CPQ, CD38, LMO2, CCT5, AZGP1, FAM3B, SERPING1, SPACA3, CPVL, PRSS8, NAGLU, SERPINF1, SPR, RAB3B, ANXA2, TEX101, GDF15, CRISP3, YWHAB, RAB11A, SDCBP, GSTT2B, PRDX1, CFI, SERPINA5, PSMD5, EEF2, CCDC126, PSMC3, ADIRF, VCP, GARS1, SCPEP1, IDH1, TXNDC17, CPE, CDH1, STEAP4, AKR1A1, VPS37C, CPD, PSMA6, LYZ, CTSL, CRYM, TUBA1C, DNASE2, RAB3A, PTN, PPP1CB, HSPA8, TSG101, ENO1, GNB1, PTPRF, CPM, RAB27B, CALR, TPI1, PLAA, ORM2, FAH, ALAD, ACAT2, GALM, MFAP4, ATRN, REG3G, EDDM3B, HEXB, LIFR, CTSH, MLPH, UBE2L5, CARTPT, HSP90AB1, EEF1G, C3, CA2, WFDC2, PIGR, P3H4, GSTM3, COL18A1, TMPRSS2, LRTM3, PKM, VCL, FAM3D, GGH, PGC, MATN2, GPI, CRISPLD2, CAP1, LYPD3, CD9, SMS, ALOX15B, P4HB, SEMG1, SMPDL3A, PTGDS, TMC5, PODXL2, IL33R, PPIC, GLG1, DPP7, LAMB2, MINPP1, ANXA4, AGR2, CTSD, FBP2, EPDR1, MMP2, HGD, GM2A, HSPA13, PSMB2, NUCB1, GOT1, FSTL1, ALDH1A1, NIBAN1, PRDX6, MSI1, CDC42, RAB7A, CTBS, LIPG, GNS, APOA1, LPL, MANBA, APRT, BLVRB, PGK1, HPX, AGRN, BSPH1, LNPEP, GSN, MUC5B, SPON2, PATE4, PSAP, EIF5A, DOP1B, RAB3D, CNDP2, LAMC1, ALB, CMPK1, IGFBP5, ADGRG2, CRTAC1, BTD, CCT6A, PSCA, APCS, ATP6V1A, ANPEP, AOC1, PSMB1, VPS28, PSMA5, B4GALT5, APEH, FH, GLB1L, GNB2, ACTN1, PSMA2, LTF, TMBIM6, PDCD6, SERPINA4, ESD, ELSPBP1, LIPA, PRDX5, ST6GAL1, PDCD6IP, REEP6, HSPB1, SERPINA1, ADH5, CPAMD8, ITM2B, A2M, GDI2, RNASE4, SIL1, ZFYVE28, GP2, ARF4, RNASE1, PGD, OS9, IGLL5, FAM3C, PEBP4, PPIB, NAMPT, CES5A, RPLP1, PPP1R7, TIMP1, NPC2, LSAMP, RNASET2, CORO1B, ARHGEF12, QSOX1, PLA2G2A, ACLY, CP, RAB10, GAPDH, NAXE, WARS1, PSME1, DOCK9, EDDM3A, PARK7, TPP1, MYO6, PYGB, SPOCK1, NT5C2, PTCD3, APOD, B4GALT1, UGP2, CST4, ACE, HPRT1, MSMB, SMIM22, RAB27A, TIMP2, PAEP, GLA, PALS1, TXN, ECM1, ACO1, PTGES3, APOH, ACTG1, APP, PLOD1, PROX2, ZNF461, PPP2R1A, ASAH1, PLPP1, VTN, SELENOP, CAPN5, COL12A1, LRG1, CCT2, NME1-NME2, LCN2, RUVBL1, PRKAR2A, SEMG2, APLP2, COL6A2, RNASE13, CPZ, LDHB, LDHA, HSPA2, FUCA1, TWSG1, TSPAN6, SFN, RAB1B, FBLN2, RAP1B, EZR, S100A11, RAB2A, UCHL3, FUCA2, CKB, GC, RAI14, YWHAZ, ADAMTS1, CTSF, GOLM1, CTSZ, PGAM1, PLS3, PI15, PLA1A, UBXN6, SUMF2, ITCH, ZNF510, GNPTG, ARHGAP29, ORM1, PNP, PIP, ARSA, PHGDH, HSP90B1, ANXA11, MME, PRDX2, EFEMP1, SPARCL1, CD59, GPC1, VPS25, YWHAH, CA4, GAA, LAMA5, LAMP2, EPHX2, ANXA1, PFN1, ANG, ALKBH8, DIS3, STEAP2, TAGLN2, TTR, ANXA7, IL6ST, CACNA2D1, CPNE8, DNAJB9, AGT, SLPI, CST1, IGFBP4, ACRBP, ERAP1, KLK3, GGT1, CAPS, GALNS, MSLN, IMPA1, UBA52, GLRA2, SPINT3, NAP1L1, CTSB, CREG1, GPX3, CHID1, TF, SLC2A5, MYL6, CAMP, CAB39L, SMOC2, MAN2B1, BPIFB2, PPIA, CRISPLD1, IGF2R, CFL1, LEFTY2, LCN1, HSP90AA1, CD14, ANXA5, HSPA5, FBP1, FASN, CD109, SPINT1, HSPA4L, USP5, NCSTN, CRISP1, CBR1, MVB12A, HINT3, TUBB4A, PATE1, DSC2, DNAJC5, CAPZA1, LAMP1, SEMA3C, CANT1, TXNDC16, CLSTN1, ACP3, RHOC, MAN2A1, PRCP, TSPAN1, SOD1, DHX30, CLN5, UBA1, STARD10
